Paper: PMC12089419
Source: Rummagene, which extracts columns of genes from supplementary tables. Genes are given as human symbols even where the study used another organism, and not in the table's order.

Column: 41419_2025_7696_MOESM8_ESM.xlsx-Proteins-Gene_names
Genes (286): P4HB, TPM2, STRAP, HAUS5, FUBP1, CCT6A, GNL3, F2, BOP1, SRP9, PDIA6, VEZT, AFG3L2, TRPC5, PURA, IMP3, MIB1, DDX52, DYNLL2, TACC3, SAFB2, HMGB1, PFN2, LRPPRC, ZC3H13, PGK1, PCNA, SEMA4F, ZC3H15, EIF5B, SPATS2L, EIF6, RFC3, PRKDC, DSP, MCM6, PPP1CA, PGAM4, EEF1D, TRIP12, UPF3B, ODF2, RBM25, TMOD3, TARS1, NUP210, ADNP, PDHA1, TBL3, CEP131, PWP2, DDX24, PLEC, DBR1, FEN1, PHB2, KPNA6, PRPS1L1, TUBB4A, RBM4B, SARS1, MDH2, USP7, APRT, UBA1, IK, RBM8A, HMG20A, DARS1, EIF3I, SCAF11, TMCO1, AHSA1, UTP4, TPM4, ZC3H18, CS, SRSF4, DDX10, NSUN2, SRRM2, CCDC6, KIF2A, CPSF3, KIF5B, LMO7, PRPF3, MARK2, MRTO4, PRDX2, SND1, LUC7L, ZC3H14, SEPTIN9, ADD3, KCTD12, XPC, SOD1, RBM28, APOBEC3D, RDX, WDR12, RPN2, PCM1, OLA1, HSPH1, CBX1, KIF23, H2BC21, WDR46, HMGA2, REV1, APEX1, THOC1, CDC73, RBM12B, RFC2, CKB, A1BG, ABCF2, EEF1A2, H1-1, RUVBL1, SMNDC1, EIF3L, NOC2L, RANBP6, TKT, KHSRP, GSN, RECQL, EIF3G, FARSA, HSP90B1, TCP1, PHIP, CALR, PSMC2, PLS1, RBM3, SLC3A2, GARS1, KPNA7, PON1, MDH1, YWHAZ, CCT4, PBRM1, RFC1, MCM4, H2AC25, ARHGEF12, SERPINH1, MYL12B, CSNK1A1L, TXNDC5, CHD2, NSA2, ETF1, RBM39, RBMXL1, MYBBP1A, SSB, CCT8, DCAF13, COX5A, ARF4, NGDN, TFAP2B, ANXA5, ACTG1, RRP7A, AKAP9, CPNE8, DBN1, EEF1B2, POLR2A, VDAC2, AP2M1, GSPT2, HLTF, LTF, SDHA, GSTP1, SETX, PDIA3, MAGOH, RPF2, ADD1, CORO1C, RAB35, CCT5, METAP2, SRSF2, SEPTIN8, NKRF, BRD1, EIF5A2, DDB1, SAP18, GNL1, PNO1, PAFAH1B2, NOL7, PRKRA, DNAJA1, SNX29, RFC4, VCP, SPOUT1, HSPE1, CHERP, RNGTT, AKR1B1, SNRPG, FLII, COPA, EIF3D, DDX54, NARS1, ANXA6, TPX2, RFC5, CSE1L, HSPB1, SYCP1, CKAP2L, RRBP1, CLIC1, GRWD1, DNTTIP2, GLYR1, UTP6, HBB, FLNA, RUVBL2, LIG3, ACTN1, CAND1, BYSL, RPP30, ALDOA, MYO1E, MTHFD1, TFRC, DOK2, CTPS1, HACD3, JUP, MCM7, TSR1, CEBPZ, CALM1, BAZ1B, RPA1, C5, GDI2, AHNAK, UTP20, HDGFL3, UHRF1, CPS1, SMARCC2, KRR1, CHD4, HMGN3, NOP16, CAPZA1, AHCY, DNAJA3, POLR2H, DACH1, EFL1, NME1, EXOSC9, ACAT1, RBM42, TPM3, EIF3A, CLTC, MAP4, CANX, FASN, CCT2, VIRMA, PFKL
